Paper: PMC7775646
Source: Rummagene, which extracts columns of genes from supplementary tables. Genes are given as human symbols even where the study used another organism, and not in the table's order.

Column: Table_2.docx-0-Table_S2_Primers_used_for_real_time_PCR
Caption: s. Primers for ZKSCAN3, FEZ1, APOL1, ADRB2, PRKAG2, CDK5R1, and GAPDH are listed in **Table S2**  Click here for additional data file
Genes (5): PRKAG2, GAPDH, ZKSCAN3, CDK5R1, FEZ1

Column: fonc-10-591356.nxml--Gene
Caption: 10 genes were significantly correlated with OS (p < 0.05) ( Figure 2A and **Table 1**)  The identified 10 significant genes correlated with overall survivalRNF152ZKSCAN3FEZ1PINK1NAMPTAPOL1PRKAG2CDK5R1ADRB2NLRP6
Genes (10): NAMPT, APOL1, RNF152, PRKAG2, FEZ1, NLRP6, PINK1, ZKSCAN3, ADRB2, CDK5R1

Column: Table_1.docx-0-Gene_symbol
Caption: genes in the two databases, a total of 487 ATGs were finally constructed ( **Supplementary Table S1**)  Click here for additional data file
Genes (95): ATG10, CANX, ATG16L1, BAK1, ATG4A, BMF, BCL2L1, ATG9A, CALCOCO2, BCL2L11, ATF4, BECN1, ATP6V0E1, ATIC, ATP5IF1, BID, CHMP4B, ADRA1A, ATP6V1B1, ATP6V0D1, BAX, ATG12, CASP3, ARSA, CAPN1, CDK5R1, AKT1, CAPNS1, CCR2, BNIP3, ATP6V0B, CAPN10, CHMP2B, C9orf72, APOL1, ATG2A, ATG13, ATG9B, ATP6V0A2, CASP4, BIRC5, BCL2, CAPN2, CFLAR, AMBRA1, ATP6V0E2, CDKN1A, ATG7, ATG2B, CDKN1B, CHMP4A, ATP6V0A1, ADRB2, CD46, BAG1, ATM, CASP8, BNIP3L, ATP6V0D2, ATP6V1G2, ATP6V1C2, ATF6, ACER2, ATP6V0C, ATG3, ARSB, ATG4B, ARNT, ATP6V1A, BNIP1, ATG5, BAG3, ATG4D, ATP6V1H, ATG4C, ABL2, ATG16L2, CCL2, CDK5, ABL1, ATP6V1C1, BIRC6, ATP6V1E2, BAD, BOK, CASP1, ATP6V1E1, ATP6V1D, ATG101, CAMKK2, ATP6V1G1, ATP6V1B2, CDKN2A, ATP13A2, CDC37

Column: Table_1.docx-0-Gene_symbol_1
Caption: genes in the two databases, a total of 487 ATGs were finally constructed ( **Supplementary Table S1**)  Click here for additional data file
Genes (98): EIF4G2, DAPK3, HMOX1, DRAM2, DAPL1, HSPA8, FEZ1, CTTN, FBXO7, GPSM1, SUPT20H, EEF2, FOXO1, DHRSX, HDAC1, HIF1A, GNAI3, EP300, CSNK2A2, DAPK1, GSK3A, FBXL2, ERO1A, DEPP1, HMGB1, EIF2AK2, GRID2, FADD, GABARAPL2, FKBP1A, EIF2S1, EEF2K, EEF1A1, FBXW7, DLC1, HGS, FOS, CPTP, CISD2, GABARAP, FAS, DNM1L, HSP90AB1, DNAJB1, GAPDH, EEF1A2, EIF4G1, DDIT3, FYCO1, HSPA5, EIF2AK3, DAP, HMGB4, EIF4EBP1, HAX1, ERN1, CTSA, FKBP1B, DRAM1, HK2, HDAC6, FEZ2, CLN3, CX3CL1, GABARAPL1, EXOC4, DCN, ERCC4, CTSB, RACK1, CTSD, GATA4, EXOC8, EGFR, GAA, GBA1, GRID1, EXOC7, HERC1, CXCR4, EDEM1, EXOC1, CLEC16A, HS1BP3, DIRAS3, ERBB2, HGF, GOPC, EPM2A, FZD5, GOLGA2, GFAP, EIF2AK4, DAPK2, DNAJB9, FLCN, CTSL, FOXO3

Column: Table_1.docx-0-Gene_symbol_2
Caption: genes in the two databases, a total of 487 ATGs were finally constructed ( **Supplementary Table S1**)  Click here for additional data file
Genes (96): IL10RA, IL24, LZTS1, MID2, ITPR1, HTT, LAMTOR5, NCKAP1, IKBKG, LRSAM1, NPC1, LEP, ATG13, ITGA3, ITGA6, LARP1, ATG14, IFT20, MTM1, MAP1LC3C, NBR1, NEDD4, NFE2L2, MLST8, MAPK1, KIF25, KAT8, MAPK8IP1, MTMR9, MAP1LC3A, LAMP1, IKBKB, KDM4A, HTR2B, MAP1LC3B, MAP3K7, LACRT, MTMR8, MTOR, IL10, NPRL2, NPRL3, MAP2K7, IRGM, NLRC4, ITGB1, KLHL22, MAPK8, IFI16, LAMP2, MAPT, RUBCN, LAMTOR3, NRBP2, MTMR14, LAMTOR2, MEFV, MAPK3, IKBKE, KLHL24, LAMTOR1, MCL1, MTDH, NOD1, MTCL1, KIF5B, NKX2-3, IFT88, MFN2, KDR, MAPK9, MT3, LEPR, HTRA2, LAMTOR4, MUL1, ITGB4, MAPK15, LRRK2, HSPB8, MBTPS2, NFKB1, LARS1, MET, MFSD8, LAMP3, NLRP6, NAMPT, MYC, ELAPOR1, IFNG, MTMR3, IL4, HSPB1, NAF1, NRG1

Column: Table_1.docx-0-Gene_symbol_3
Caption: genes in the two databases, a total of 487 ATGs were finally constructed ( **Supplementary Table S1**)  Click here for additional data file
Genes (98): PRKAB1, RB1CC1, SLC38A9, PRKCD, PAFAH1B2, PIK3CB, RRAGD, RMC1, RAF1, SERPINA1, PRKCQ, RAB24, RRAGA, RAB3GAP1, SESN1, PIM2, P4HB, SESN2, RAB8A, SH3GLB1, SNCA, PTK2, RRAGC, POLDIP2, RAB1A, SMCR8, SCOC, OPTN, PSAP, PINK1, PIK3C3, RRAGB, RUBCN, PLK2, PIK3CA, PTPN22, PIP4K2A, RALB, PTEN, PHF23, RB1, SMURF1, PIKFYVE, RNF152, PRKAG1, RIPK2, RAB3GAP2, SIRT2, PYCARD, PRKAA1, RPS6KB1, PEX3, RAB7A, RUFY4, PEX14, PRKAB2, ROCK1, SEC22B, RGS19, SAR1A, PRKAR1A, PELP1, RAC1, RAB1B, RAB33B, PRKN, PRKACA, PLEKHF1, RNF5, RNF41, RAB12, PIK3R4, PRKAG2, PRKAG3, SCFD1, RAB5A, SIRT1, PLK3, RELA, PRKAA2, PPP1R15A, RAB11A, SH3BP4, QSOX1, RASIP1, RAB39B, RPTOR, PARP1, PIK3R2, PIP4K2C, SESN3, RHEB, PIP4K2B, PEA15, NRG3, PTK6, PARK7, PRKD1

Column: Table_1.docx-0-Gene_symbol_4
Caption: genes in the two databases, a total of 487 ATGs were finally constructed ( **Supplementary Table S1**)  Click here for additional data file
Genes (91): TP53, TRIM65, USP30, WDR24, SREBF1, TRIM13, TRIM22, TP53INP1, VEGFA, TMEM59, SREBF2, ZFYVE1, VPS35, TRIM21, TMEM150C, VPS26A, NRG2, USP10, SPTLC2, VAMP7, TAB3, UBQLN4, TLK2, TREM2, TNFSF10, ZMPSTE24, WASHC1, TSC2, MTCL3, TM9SF1, TUSC1, UBQLN1, XPA, SNX5, ULK2, STAT3, WDFY3, ST13, STK11, TIGAR, WIPI1, WDR45B, WDR6, ULK3, WAC, TOMM7, UCHL1, WDR41, TBC1D25, VMP1, VPS13D, ZC3H12A, SQSTM1, VDAC1, TMEM74, UBQLN2, TRIM8, TSPO, TP53INP2, TBK1, TMEM150B, ULK1, SNRNP70, SNX6, TBC1D14, TMEM150A, TFEB, SPHK1, TPCN1, VAMP3, TAB2, UVRAG, WDR45, TP63, USP13, TP73, ZKSCAN3, XBP1, SPNS1, SUPT5H, VPS26B, TSC1, VPS13C, SPTLC1, TPCN2, USP33, WIPI2, MTCL2, SVIP, TICAM1, SNX32

Column: Table_3.docx-0-Gene
Caption: . Gene ontology (GO) biological process (BP) enrichment analysis of these 60 DEAs ( **Table S3**)  Click here for additional data file
Genes (60): NRG1, IKBKE, ATP6V1B1, CDKN2A, ITGA6, LZTS1, BIRC5, TMEM74, FEZ1, NRG2, IL10, HSPB1, GABARAPL1, DLC1, C9orf72, EPM2A, PEA15, TP73, UCHL1, DCN, MCL1, HMOX1, DIRAS3, LRRK2, SERPINA1, FOXO1, GBA1, TRIM65, TMEM150B, PINK1, TREM2, MEFV, MT3, DAPK2, LEPR, TUSC1, ATP6V0D2, APOL1, TRIM22, GPSM1, NAMPT, PLK3, ADRB2, CCL2, MAPT, MYC, SNCA, EEF1A2, HGF, ELAPOR1, ZKSCAN3, FOS, CDK5R1, PRKAG2, NLRP6, NRG3, ADRA1A, ACER2, RNF152, PPP1R15A
